Paper: PMC11168049
Source: Rummagene, which extracts columns of genes from supplementary tables. Genes are given as human symbols even where the study used another organism, and not in the table's order.

Column: sj-docx-1-dhj-10.1177_20552076241260385.docx-2-S_N
Genes (6): C2, C3, C4A, C5, C6, C7
